Paper: PMC9237099
Source: Rummagene, which extracts columns of genes from supplementary tables. Genes are given as human symbols even where the study used another organism, and not in the table's order.

Column: 41467_2022_31369_MOESM4_ESM.xlsx-Supp_Fig_10-Unnamed_4; 41467_2022_31369_MOESM4_ESM.xlsx-Supp_Fig_13-Unnamed_9
Genes (46): NAMPT IL2 CRYGC TNFSF10 IL16 SELL PVR ANXA1 SEMA3F CD226 LTA CD80 TNF AGRN IL6 PROS1 SPP1 ITGB2 ALCAM IL1A TNFSF12 CD48 IGF1 PTPRC CD46 GRN F11R FN1 MPZ MIF APP IL10 LCK SELPLG OCLN CD22 CD99 ADGRE5 CD6 CD96 VEGFA TNFSF14 TIGIT PECAM1 CD40 CD86

Column: 41467_2022_31369_MOESM4_ESM.xlsx-Supp_Fig_10-Unnamed_9; 41467_2022_31369_MOESM4_ESM.xlsx-Supp_Fig_11-Unnamed_9
Genes (45): AGRN F11R CD46 IL16 IL1A CD6 CD96 CD40 IL6 TNFSF10 CD80 CD48 IL2 TIGIT ITGB2 NAMPT IL10 MPZ ADGRE5 MIF ALCAM TNFSF14 TNFSF12 LTA VEGFA CD22 ANXA1 TNF GRN LCK PROS1 SELPLG CRYGC CD226 FN1 PVR CD86 PECAM1 APP IGF1 OCLN SELL PTPRC CD99 SEMA3F

Column: 41467_2022_31369_MOESM4_ESM.xlsx-Supp_Fig_11-Unnamed_3
Genes (93): IL6 GDF15 PECAM1 F11R SEMA3C CXCL9 INHBA LTA CD80 IGF1 CD46 ICAM2 SELPLG MIF MPZL1 TNFSF12 BAG6 IL10 ANXA1 OCLN HLA-DQA1 TNFSF14 HLA-DPA1 PVR C3 NAMPT CXCL10 EFNA4 APP HLA-C HLA-DRA CD48 CLEC2B SIGLEC1 HLA-DRB1 CD96 TGFB1 HLA-DPB1 CD6 CXCL11 GRN TIGIT HLA-B FN1 TNF HLA-DMB CD99 RETN NECTIN2 CLEC2D CCL8 AGRN CD69 SELL VEGFA CD226 HLA-F ICAM1 HLA-DRB5 CD22 ADGRE5 CD86 SEMA7A GZMA IL1B HLA-A IL1A TNFSF10 HLA-DQB1 SEMA4D SAA1 SEMA4A IL16 JAG1 IL7 PROS1 CCL4 HLA-DMA VEGFB GAS6 CSF1 PTPRC ITGB2 CD40LG CCL23 CCL3 HLA-E MDK ALCAM HLA-DOA LCK CCL5 LGALS9

Column: 41467_2022_31369_MOESM4_ESM.xlsx-Supp_Fig_11-Unnamed_4
Genes (70): JAG1 F11R NCR3 LILRB1 PECAM1 DAG1 HAVCR2 FLT1 ICAM2 PILRA TNFRSF1B PLXNB2 CCR5 TNFRSF10A MRC1 TNFRSF12A KLRC1 CD55 LRP1 CXCR3 CD72 CD74 PLXNB1 NOTCH1 F2R OCLN CD8A FPR1 CD4 PVR CCR1 TIGIT FPR2 TLR4 KLRB1 CD99L2 NECTIN2 SPN IGF1R CD6 CD99 CD244 EPHA2 ALCAM PTPRC CAP1 PODXL SELL CD226 AXL LTBR CD274 CD40 CD8B PLXND1 NUCLEOLIN PLXNC1 CSF1R C3AR1 MPZL1 SORT1 SDC4 NOTCH2 INSR CTLA4 TNFRSF1A ICAM1 CD44 TGFBR2 CD22

Column: 41467_2022_31369_MOESM4_ESM.xlsx-Supp_Fig_12-Unnamed_3
Genes (90): TIGIT CCL4 FN1 IL16 HLA-DPA1 CD69 HLA-DRB5 IL1A GRN IL7 PTPRC CXCL11 CXCL10 SEMA4D HLA-DPB1 SELPLG CCL3 CSF1 CD99 CD6 CD40LG HLA-F CD80 GAS6 NAMPT CD22 GDF15 ALCAM HLA-E PECAM1 F11R OCLN CCL3L1 LTA CD96 SEMA7A SAA1 VEGFA TNFSF14 IL1B SELL HLA-DMA RETN HLA-B PVR ICAM1 PROS1 LCK ADGRE5 MPZL1 SEMA3C IGF1 SIGLEC1 EFNA4 VEGFB MDK INHBA CD46 TNFSF10 HLA-DQA1 GZMA MIF HLA-DMB NECTIN2 APP LAMB3 CD48 JAG1 C3 CXCL9 CCL2 HLA-C CCL7 HLA-A CLEC2B HLA-DOA HLA-DQB1 CCL5 ICAM2 TGFB1 CD86 CCL8 ITGB2 LGALS9 SPP1 CLEC2D HLA-DRB1 IL6 HLA-DRA ANXA1

Column: 41467_2022_31369_MOESM4_ESM.xlsx-Supp_Fig_12-Unnamed_4
Genes (65): PODXL F2R ICAM1 LILRB1 HAVCR2 CD44 LRP1 NOTCH1 LTBR CD8B EPHA2 CCR1 TNFRSF14 PILRA CD4 CD55 PECAM1 KLRC1 SORT1 CCR5 CD244 INSR CD74 CD8A TLR4 CCR2 TNFRSF1A CD274 CD6 PLXNB1 CD40 FLT1 SDC4 ALCAM CSF1R TNFRSF1B CD22 TNFRSF10A PLXNB2 PLXNC1 SELL TIGIT KLRB1 NECTIN2 TGFBR2 C3AR1 FPR1 SPN PVR CXCR3 AXL PTPRC IGF1R CTLA4 FPR2 OCLN ICAM2 MRC1 NUCLEOLIN MPZL1 F11R CD99 ITGAL JAG1 NOTCH2

Column: 41467_2022_31369_MOESM4_ESM.xlsx-Supp_Fig_12-Unnamed_9
Genes (41): CRYGC CD22 IL1A TNFSF14 SELPLG IL16 FN1 IGF1 VEGFA F11R CD99 APP SEMA3F IL6 PECAM1 OCLN GRN ANXA1 CD46 MPZ TIGIT PVR CD6 NAMPT LTA CD86 SPP1 PTPRC SELL CD96 CD40 TNFSF10 CD80 ADGRE5 IL2 MIF LCK ALCAM ITGB2 PROS1 CD48

Column: 41467_2022_31369_MOESM4_ESM.xlsx-Supp_Fig_13-Unnamed_3
Genes (98): GZMA CD80 ADGRE5 SELPLG JAG1 IGF1 C3 HLA-DOA MDK CLEC2D IL6 CD86 SEMA4D CD22 RETN CD48 SIGLEC1 HLA-DPA1 SAA1 NAMPT CCL3 TNFSF12 CD69 MPZL1 HLA-DRB5 OCLN LTA CCL8 IL16 PROS1 HLA-DQA1 CLEC2B CSF1 ICAM2 F11R ALCAM VEGFB SELL SEMA7A HLA-F VEGFA INHBA FN1 HLA-A HLA-B HLA-DMA CCL4 CCL3L1 HLA-DPB1 SEMA3C TNF HLA-DMB TIGIT HLA-C LGALS9 BAG6 PTPRC IL1A CD40LG CXCL9 TGFB1 SEMA4A CCL23 GDF15 MIF SPP1 IL1B IL7 IL10 TNFSF10 HLA-E PVR APP HLA-DRA ITGB2 CD99 CCL5 CD6 CXCL11 CD226 LAMB3 ICAM1 CCL2 LCK PECAM1 CXCL10 ANXA1 GAS6 NECTIN2 CD46 TNFSF14 EFNA4 HLA-DQB1 AGRN HLA-DRB1 CD96 GRN CCL7

Column: 41467_2022_31369_MOESM4_ESM.xlsx-Supp_Fig_13-Unnamed_4
Genes (73): CD8A PLXNB2 JAG1 ICAM1 TNFRSF12A MPZL1 TNFRSF1A TLR4 CD44 TGFBR2 SPN SELL NCR3 KLRC1 ALCAM CD8B DAG1 NOTCH2 PODXL INSR PILRA NOTCH1 LRP1 CCR5 CD226 CD4 LILRB1 PLXND1 LTBR TIGIT HAVCR2 PVR C3AR1 EPHA2 MRC1 PLXNC1 PTPRC CD99 CD40 CAP1 FLT1 PLXNB1 NECTIN2 CCR1 CTLA4 SORT1 CD274 TNFRSF1B CD74 TNFRSF10A IGF1R CSF1R FPR1 KLRB1 CD244 F2R PECAM1 AXL CD6 SDC4 ITGAL CXCR3 CD22 F11R CCR2 FPR2 TNFRSF14 CD72 CD99L2 OCLN NUCLEOLIN ICAM2 CD55
